Gene lists read by software from the paper's tables and supplementary files (Rummagene). Names were converted to human gene symbols, whatever the organism studied; row order is not kept.

Genes (7): DNMT3B, TIMP3, CDKN2A, DAPK1, MYC, RASSF1, TET1
Column: 13046_2024_Article_3141.nxml-Table_1-Genes

Paper: PMC11337877
